Source: Rummagene, which extracts columns of genes from supplementary tables. Genes are given as human symbols even where the study used another organism, and not in the table's order.

Genes (9): LIN7A, NFIL3, REPS2, BCL6, CPD, ACSL1, NRBF2, GPR27, TLR4
Column: 41598_2025_Article_95663.nxml-Table_1-Signature_gene

Genes (9): MEGF9, CD3D, AQP9, MGAM, LY9, PICALM, ACOX1, ABHD14B, ZNF783
Column: 41598_2025_Article_95663.nxml-Table_1-Signature_gene_1

Paper: PMC11992089
